Paper: PMC9138876
Source: Rummagene, which extracts columns of genes from supplementary tables. Genes are given as human symbols even where the study used another organism, and not in the table's order.

Column: biomedicines-10-01088.nxml--Gene
Caption: cells. The primers used for amplification (Sigma Genosys Ltd., Cambridge, UK) are listed in **Table 1**  Primer sequences of genes tested by real-time RT-PCRMUC1MYCBIRC5BCL2ABCB1PTENNME1RASSF1CST6TP53BAX2BADCDKN1APGRRB1SERPINE1SNAI2SFNERBB2AKT1N3RC1PLAUATMAPCGATA3β-ACTIN
Genes (23): ERBB2, TP53, BCL2, PTEN, CST6, SFN, BAD, SERPINE1, NME1, ABCB1, SNAI2, MYC, BIRC5, GATA3, RB1, MUC1, AKT1, PLAU, CDKN1A, RASSF1, ATM, PGR, APC
